Gene lists read by software from the paper's tables and supplementary files (Rummagene). Names were converted to human gene symbols, whatever the organism studied; row order is not kept.

Genes (1876): AAAS AAR2 AARS1 AASDH AATF ABCA7 ABCB10 ABCF1 ABCF2 ABHD17B ABHD2 ABHD4 ABL1 ABLIM3 ACADVL ACAP2 ACBD5 ACLY ACOX1 ACSL4 ACTB ACTG1 ACTL6A ACTN1 ACTN4 ACTR10 ACTR1A ACTR6 ADAM10 ADAT1 ADD1 ADGRG7 ADIPOR1 ADK ADNP ADSL AFAP1 AGFG2 AGL AGO1 AGO2 AGO3 AGPAT4 AGRN AGTPBP1 AHCTF1 AHDC1 AHI1 AHNAK AHSA1 AKAP11 AKAP12 AKAP13 AKAP17A AKAP9 AKIRIN2 AKR1A1 ALAS1 ALDOA ALG2 ALG9 ALKBH3 ALKBH5 ALPK2 AMBRA1 AMPD2 AMZ2 ANAPC1 ANAPC4 ANKFY1 ANKHD1 ANKIB1 ANKLE2 ANKRD13A ANKRD17 ANKRD40 ANLN ANXA1 ANXA11 ANXA2 ANXA4 ANXA5 AP1S1 AP2B1 AP3D1 AP5B1 AP5Z1 APEH APEX1 APH1A API5 APOBEC3B APOL1 APOL2 APP APPBP2 AQR ARB2A ARCN1 ARFGAP1 ARFGAP3 ARHGAP12 ARHGAP29 ARHGAP35 ARHGEF18 ARID2 ARID5B ARL16 ARL2BP ARL4C ARL6IP5 ARMCX2 ARMCX4 ARRDC3 ARRDC4 ARSL AS3MT ASCC3 ASXL2 ATAD1 ATAD5 ATF4 ATF6B ATF7IP ATG101 ATL3 ATM ATOX1 ATP13A3 ATP1A1 ATP1B3 ATP2B4 ATP5F1A ATP5F1B ATP5MC3 ATP5MK ATP6AP1 ATP6V0B ATP6V0D1 ATP6V1A ATP6V1B2 ATP6V1C1 ATP6V1H ATR ATRAID ATRIP ATRN ATRX ATXN10 ATXN2L AUP1 AURKB AXIN1 AXL AZIN1 B2M B3GNT2 BAG6 BAZ1B BAZ2A BBS2 BCAP31 BCAR3 BCKDHA BCLAF1 BCLAF3 BCR BHLHE41 BICRAL BIRC6 BLTP3B BLZF1 BMS1 BNC2 BORCS7 BPTF BRCA2 BRD2 BRD8 BRF1 BRINP1 BRIX1 BRK1 BRWD1 BTAF1 BTBD1 BTBD9 BTD BUB1 BZW1 BZW2 C11orf71 C15orf61 C1orf198 C1orf216 C1orf50 CA9 CABIN1 CAD CADM1 CADPS CALD1 CALML3 CAND1 CANX CAP1 CAP2 CAPN7 CAPRIN1 CAPZB CASP2 CASP8AP2 CAV1 CAVIN1 CBY1 CCAR1 CCAR2 CCDC127 CCDC14 CCDC186 CCDC191 CCDC25 CCDC80 CCDC88A CCDC93 CCHCR1 CCNB1 CCNB2 CCND3 CCNE2 CCNI CCNL2 CCNT1 CCPG1 CCT2 CCT5 CCT8 CD109 CD44 CD74 CDC14A CDC27 CDC40 CDC42BPA CDC50A CDC6 CDC73 CDCA4 CDK1 CDK12 CDK5RAP2 CDK5RAP3 CDKN1C CDKN2A CDR2 CDSN CDYL CEBPD CEBPZ CELF5 CELSR2 CEMIP CENPE CENPF CENPK CEP170 CEP250 CEP41 CEP55 CEP57 CEP85 CEP97 CERCAM CFAP298 CFL1 CHCHD6 CHD1L CHD4 CHD8 CHID1 CHL1 CHMP4B CHMP5 CHMP7 CHORDC1 CHPT1 CHST15 CHUK CIZ1 CKAP4 CKS2 CLASP2 CLIC4 CLINT1 CLK3 CLPTM1 CLSPN CLTA CLTC CNDP2 CNN1 CNN3 CNOT1 COG3 COG4 COG6 COL12A1 COL14A1 COL18A1 COL1A1 COL1A2 COL6A1 COL6A2 COL6A3 COLGALT1 COMMD7 COPA COPG1 COPG2 COPS2 COPS3 COPS6 COPS7A CORO1B CORO1C CORO7 COX15 COX5A COX7A2L COX7C CPD CPLANE1 CPNE1 CPSF2 CPSF3 CPT1A CPT1C CREB3L1 CREB3L2 CREG1 CRNKL1 CROT CRYL1 CSDE1 CSE1L CSNK2A1 CSPG4 CSTF1 CSTF3 CTNNA1 CTNNAL1 CTNNB1 CTNND1 CTNND2 CTR9 CUL1 CUL2 CUL3 CUL4B CUL7 CUX1 CWC22 CYB5R1 CYFIP1 DAB2 DACT1 DAZAP1 DAZAP2 DBF4 DBNDD2 DBNL DCAF1 DCBLD2 DCD DCK DCLK1 DCLK2 DCLRE1C DCPH1 DCPS DCTN1 DCTN2 DCTN3 DDB1 DDIT3 DDIT4 DDOST DDX18 DDX24 DDX5 DDX52 DDX59 DECR1 DEDD DEGS1 DENND11 DENND1B DENND4C DENND6A DESI1 DEXI DHCR24 DHDDS DHFR2 DHX15 DHX16 DHX29 DHX36 DHX37 DHX57 DHX8 DHX9 DIAPH1 DIS3 DKC1 DMXL1 DMXL2 DNAAF5 DNAJA1 DNAJB12 DNAJB4 DNAJB6 DNAJC11 DNAJC17 DNAJC18 DNAJC7 DNM1L DNM2 DNMT1 DNTTIP2 DOCK1 DOCK10 DOCK11 DOCK4 DOCK7 DOT1L DPH5 DPY19L1 DPY19L4 DPYD DRG1 DRG2 DROSHA DSEL DST DTWD1 DTX3L DUSP14 DUSP5 DYNC1H1 DYNC1LI2 DYNC2H1 DYNLRB1 DZIP1 E2F3 E2F7 EBNA1BP2 ECHDC1 ECHS1 ECPAS EDC3 EDF1 EEA1 EEF2 EFHC1 EHD2 EID1 EIF2A EIF2B4 EIF2S3 EIF3A EIF3B EIF3E EIF3F EIF3H EIF3I EIF3J EIF3L EIF3M EIF4A1 EIF4G1 EIF4G3 EIPR1 ELAVL1 ELL ELOVL1 ELOVL5 ELOVL6 ELP1 ELP2 ELP4 ELP5 EMC1 EMC2 ENAH ENG ENO1 ENPP1 ENTREP3 EPC1 EPG5 EPHX1 EPRS1 EPS15L1 ERAP1 ERBIN ERC1 ERCC2 ERCC6L ERGIC1 ERGIC3 ERH ERI3 ESD ESS2 ESYT2 ETFA ETS1 ETV5 EVI2A EVI5L EWSR1 EXOC1 EXOC3 EXOC4 EXOSC8 EXT2 EXTL3 EZR F2R FAF1 FAM114A1 FAM120B FAM135A FAM171B FAM20C FAM216A FAM219B FAM32A FAM3C FAM50A FANCC FANCI FASN FASTKD4 FAT1 FAT3 FAU FBL FBN3 FBXL14 FBXL17 FBXL5 FBXO10 FBXO11 FBXO21 FBXO25 FBXO28 FBXO3 FBXO32 FBXO33 FBXO7 FDPS FEN1 FERMT2 FHIP2B FHOD1 FILIP1L FIRRM FIS1 FKBP3 FKBP8 FKBP9 FLII FLNA FLNB FLNC FLOT1 FMN2 FMNL2 FMO4 FN1 FNBP1 FNBP1L FNDC3B FOCAD FOXJ2 FOXJ3 FOXM1 FOXO1 FOXP1 FOXP4 FRG1 FRMD4A FTSJ3 FUBP3 FUS FYN FYTTD1 FZR1 G3BP2 GANAB GAPDH GART GAS7 GATB GBA1 GBE1 GBF1 GBP2 GCC1 GCC2 GCLM GCNT1 GDAP2 GDI2 GEMIN4 GEMIN6 GEMIN7 GFPT1 GFPT2 GGNBP2 GGT7 GID8 GIGYF1 GIGYF2 GIPC1 GIT2 GJA1 GLE1 GLIPR2 GLTP GLYR1 GM2A GMEB1 GMNN GMPR2 GNAS GNB2 GNB5 GNPAT GNPNAT1 GOLGA3 GOLGA4 GOLGA5 GOPC GOSR1 GOSR2 GPC6 GPR107 GPRASP2 GPS1 GPX3 GPX8 GRB2 GSN GSPT2 GSS GSTA4 GSTK1 GSTM3 GTF2F2 GTF2I GTF3C1 GTF3C2 GTF3C3 GTPBP3 H1-4 HACE1 HBP1 HDAC3 HDAC5 HDGFL2 HDLBP HEATR5A HEATR5B HECTD3 HELZ2 HERC1 HERPUD1 HES1 HEXA HGS HIF1A HIP1 HIPK1 HIRA HIVEP2 HLA-C HLA-DPB1 HLA-DRA HLA-G HLTF HMCN1 HMGCR HMGCS1 HMGN2 HMGN4 HMGXB3 HMMR HNRNPA1 HNRNPA2B1 HNRNPDL HNRNPF HNRNPR HNRNPU HNRNPUL1 HNRNPUL2 HOOK3 HRAS HSD17B14 HSD17B4 HSF1 HSF2 HSF2BP HSP90B1 HSPA14 HSPA4 HSPA9 HSPG2 HSPH1 HTATSF1 HTT HUWE1 HYCC1 IARS2 ICE1 ID1 ID2 ID3 IDI1 IER5L IFIT5 IFRD1 IFT122 IFT172 IFT27 IFT38 IFT43 IGF2R IKBIP IKBKB IKBKG IL32 IL6ST ILF2 ILF3 IMMT IMPDH2 INF2 ING3 ING4 INTS1 INTS11 INTS13 INTS3 INTS4 INTS6 INTS8 INVS IPO11 IPO4 IPO8 IQGAP1 IQGAP3 IREB2 ITFG1 ITGA11 ITGA3 ITGA4 ITGA5 ITGA7 ITGAV ITGB1 ITGB4 ITPA ITPR3 IWS1 JAG1 JAK1 JARID2 JMJD1C JUN JUNB JUP KANK1 KANK2 KANSL1 KANSL3 KAT6A KAT8 KATNA1 KCNH1 KCNK9 KDM1A KDM4A KDM4B KDM5B KHDRBS1 KHSRP KIAA0586 KIAA1217 KIF13A KIF20A KIF24 KIF26B KIFAP3 KIFBP KITLG KLC1 KLF10 KLHL15 KLHL22 KMT2C KMT5A KNL1 KPNA4 KRABD4 KRAS KRTCAP2 KTN1 L1CAM LAMA4 LAMA5 LAMB1 LAMB2 LAP3 LARP1 LARP4 LARS1 LCLAT1 LCMT2 LDHA LEMD2 LENG8 LEO1 LGALS3 LIG1 LIMA1 LIMCH1 LIMK1 LIX1L LLGL1 LMCD1 LMNA LMNB1 LMNB2 LMOD1 LNPEP LONP2 LOX LOXL3 LPCAT1 LPCAT4 LPIN1 LRCH3 LRIG3 LRP1 LRP4 LRPAP1 LRRFIP1 LRRN1 LSM2 LSM8 LTBP1 LUC7L2 LZTS3 MACF1 MAD1L1 MAD2L1 MAD2L2 MADD MAEA MAGED2 MAGED4 MALT1 MAML1 MANBA MAP10 MAP1A MAP1B MAP2K5 MAP3K4 MAP3K6 MAP3K7 MAP3K7CL MAP4 MAP4K2 MAP9 MAPK6 MAPK8IP1 MAPKAP1 MAST2 MAST4 MAVS MAZ MBIP MCM3 MCM3AP MCM4 MCM5 MCM6 MCMBP MDGA1 MDN1 MED10 MED12 MED14 MED24 MEGF8 MEPCE MEST MET METAP1 MFAP1 MFF MFGE8 MFN1 MFSD8 MIA3 MIB2 MICAL3 MICB MID1 MIF MKLN1 MLF1 MLLT10 MLX MOCS3 MON2 MORC2 MORC3 MORF4L1 MOV10 MPDZ MPHOSPH6 MPP2 MRC2 MRGBP MRPL16 MRPL2 MRPL23 MRPL32 MRPL55 MRTO4 MSH2 MSH6 MT-CO2 MTA2 MTCL3 MTERF1 MTERF4 MTMR14 MTMR2 MTMR3 MTNR1A MTOR MTPAP MTREX MTURN MTX1 MUTYH MVB12A MYH10 MYH15 MYH9 MYL6 MYLK MYO10 MYO18A MYO1G MYO9B MYOF NAA20 NAA30 NAA50 NACA NADSYN1 NAGLU NAMPT NARS1 NASP NAV1 NBR1 NCAPD2 NCAPD3 NCBP1 NCDN NCOR1 NCOR2 NCS1 NDC1 NDC80 NDEL1 NDRG1 NDRG4 NDUFA6 NDUFA8 NDUFS5 NDUFS8 NEK6 NEK7 NELFCD NENF NEU1 NF1 NFAT5 NFE2L1 NFE2L2 NFKB1 NFKB2 NFRKB NFYA NFYB NFYC NGRN NHERF1 NHERF2 NIBAN1 NID1 NID2 NIPBL NIT1 NME7 NMI NMRK1 NOC2L NOC3L NOC4L NOL10 NOMO3 NONO NOP53 NOP56 NOP58 NOVA2 NPEPPS NPL NPM1 NPTN NR2F6 NRDC NRIP1 NRN1 NRP1 NRP2 NSD3 NSMAF NSUN2 NUAK1 NUBP2 NUCKS1 NUCLEOLIN NUDC NUDT14 NUDT21 NUDT22 NUDT5 NUMA1 NUP107 NUP155 NUP160 NUP188 NUP210 NUP37 NUP93 NUP98 NUPR1 OBSL1 OCLN ODC1 OFD1 OLFM2 OR6C4 ORMDL1 ORMDL3 OS9 OSBPL10 OSBPL2 OSBPL3 OSBPL8 OSBPL9 OSGEP OSGIN2 OTUB1 OTUD5 OVCA2 P3H2 P4HA1 P4HA2 P4HB PABPC4 PACS1 PAFAH1B1 PAK1 PAK2 PALLD PAN3 PANK2 PANX1 PAPOLA PARK7 PARN PARP1 PARP14 PARP4 PAWR PCBP1 PCCB PCDHGC5 PCID2 PCLO PCM1 PCNA PCYT1A PDAP1 PDCD10 PDCD4 PDCD6IP PDCL PDE1C PDE4DIP PDE7A PDGFRB PDIA3 PDIA4 PDS5B PDZRN3 PEG10 PELO PEX3 PEX5 PEX6 PFDN1 PFDN5 PFKFB3 PFKFB4 PGAP1 PGAP3 PGK1 PGM1 PHC1 PHF3 PHLDB1 PHLDB2 PHLPP2 PHPT1 PICALM PIGG PIGS PIGT PIK3CA PIK3R4 PIKFYVE PKN1 PKN2 PLA2G15 PLAA PLCB3 PLCD3 PLCG1 PLD2 PLEC PLIN3 PLK1 PLRG1 PLS3 PLXDC1 PLXNB2 PML PMM2 PNN PNRC1 POC1B POFUT4 POGK POLA1 POLD3 POLE POLR1C POLR2A POLR2B POLR2G POLR2J POLR3A POLR3C PON2 PPAN PPFIBP1 PPIB PPID PPIG PPIL2 PPM1G PPP1R11 PPP1R7 PPP2R1B PPP3CB PRAF2 PRC1 PRDM10 PREP PRICKLE1 PRICKLE2 PRKAR1A PRKDC PRMT1 PRMT2IP PRMT7 PROS1 PROSER1 PRPF40A PRPF40B PRPF6 PRPF8 PRR5L PRR7 PRRC1 PRRC2B PRRC2C PRUNE2 PSAP PSEN1 PSENEN PSMA3 PSMA4 PSMB3 PSMB4 PSMB8 PSMB9 PSMC3 PSMC3IP PSMC5 PSMD1 PSMD13 PSMD2 PSMD3 PSMD4 PSMD5 PSMD8 PSME3 PSMG1 PTAR1 PTBP3 PTHLH PTMA PTPA PTPN11 PTPN12 PTPN14 PUM1 PUM3 PUS3 PXMP2 PYROXD1 QKI QRICH1 RAB11A RACK1 RAD50 RAD51AP1 RAD51B RAD51C RAE1 RALB RALGAPB RALGPS2 RAMAC RANBP2 RANBP9 RANGAP1 RARS1 RASA1 RASA3 RASSF1 RASSF3 RB1CC1 RBBP4 RBBP6 RBM14 RBM15B RBM18 RBM22 RBM25 RBM27 RBM34 RBM4 RBM4B RBM5 RBM6 RBM7 RBMX2 RC3H2 RCOR1 RCOR3 RDX REC8 RECK RECQL REEP3 RELA RELB REPS1 REXO2 RFC1 RFNG RFTN1 RFX2 RFX3 RGP1 RGS10 RGS3 RIC8A RIDA RIF1 RIGI RILPL1 RIOK3 RIPOR2 RLF RMC1 RNF138 RNF20 RNF213 RNH1 RNPS1 ROCK1 ROCK2 RPA1 RPA2 RPF1 RPL10 RPL10A RPL11 RPL13 RPL13A RPL15 RPL19 RPL22L1 RPL23A RPL24 RPL28 RPL31 RPL34 RPL35 RPL35A RPL36 RPL38 RPL4 RPL5 RPL7L1 RPL8 RPLP1 RPN1 RPN2 RPP25L RPRD1A RPRD1B RPRD2 RPS10 RPS11 RPS13 RPS16 RPS17 RPS18 RPS20 RPS21 RPS23 RPS29 RPS3A RPS8 RPSA RPTOR RRBP1 RRM1 RSL1D1 RSRC2 RTN4 RTRAF RUFY2 RUVBL2 S100A6 S100PBP SACS SAMD4B SAMD8 SAMM50 SAP30BP SARAF SASH1 SBDS SBF2 SBNO1 SCAF11 SCAND1 SCAP SCFD2 SCPEP1 SCRIB SCYL2 SDC3 SDCBP SDE2 SDHAF2 SEC11A SEC13 SEC14L1 SEC14L2 SEC16A SEC22A SEC22B SEC23A SEC62 SECISBP2L SEH1L SEL1L3 SELENON SELENOO SENP3 SENP7 SERINC5 SERPINA5 SERPINB6 SERPINB8 SERPINE1 SERPINE2 SESN3 SET SETBP1 SETD3 SETD4 SETDB2 SETX SEZ6L2 SF1 SF3A1 SF3A3 SF3B1 SF3B2 SF3B3 SFPQ SFXN1 SGK1 SGPP1 SGSM2 SGTA SH3BGRL3 SH3GL1 SH3GLB1 SHC1 SHKBP1 SHMT1 SIK2 SKA2 SKA3 SKAP2 SLBP SLC12A2 SLC1A3 SLC26A2 SLC2A1 SLC2A12 SLC30A5 SLC33A1 SLC35H1 SLC38A10 SLC39A3 SLC41A3 SLC4A8 SLC9A8 SLTM SMARCA1 SMARCA5 SMARCAD1 SMARCD2 SMARCE1 SMC1A SMC2 SMC3 SMC4 SMC5 SMC6 SMIM10 SMNDC1 SMOX SMPDL3A SMU1 SMYD4 SNAP23 SNAP29 SND1 SNF8 SNRNP200 SNRNP40 SNRNP70 SNRPA SNRPC SNRPD3 SNU13 SNW1 SNX14 SNX18 SNX30 SNX33 SNX7 SOAT1 SOCS6 SON SOX9 SP1 SP100 SP3 SPATS2L SPC25 SPCS3 SPDL1 SPECC1 SPECC1L SPG11 SPG21 SPICE1 SPIN1 SPIN3 SPRTN SPTAN1 SPTBN1 SQSTM1 SRA1 SRF SRP14 SRP54 SRP72 SRPK1 SRPRB SRRT SRSF3 SS18 SS18L1 SSB SSR4 SSU72 STAM2 STAT1 STAT3 STEAP3 STIM2 STK10 STK17A STK3 STN1 STON1 STRIP1 STRN3 STT3A STX8 STXBP1 STXBP3 STXBP6 SUCO SUGP2 SULF2 SUN2 SUOX SUPT16H SUPT5H SUPT6H SUPT7L SURF6 SYAP1 SYF2 SYMPK SYNC SYNE1 SYNE2 SYNJ1 SYNJ2BP SYNM SYTL2 TACC3 TAF11 TAF15 TAF1B TAF2 TAF6L TAGLN TALDO1 TANC1 TANC2 TANGO2 TAOK2 TAPBP TARS3 TASOR TASOR2 TBC1D1 TBC1D2 TBC1D31 TBC1D32 TBC1D8 TBC1D8B TBC1D9 TBCC TBCE TBCEL TBK1 TBL3 TBX15 TCAF1 TCF20 TCF25 TCF3 TCOF1 TCP1 TCP11L2 TCTN3 TECTA TENM2 TENM3 TEP1 TFCP2 TFEB TGDS TGFBI TGIF1 TGM2 THOC6 TIMM17A TIMM50 TJP1 TJP2 TKT TLE5 TLK2 TLN1 TMCO4 TMED10 TMED3 TMED4 TMED9 TMEM106B TMEM147 TMEM160 TMEM209 TMEM214 TMEM232 TMEM43 TMEM60 TMEM67 TMLHE TMOD3 TMPO TMTC3 TMUB2 TMX2 TNC TNFRSF19 TNKS2 TNPO3 TNRC18 TNRC6A TNS3 TOMM7 TOP1 TOP2A TOR1A TOR1AIP1 TOX2 TOX4 TP53 TPGS2 TPM1 TPM4 TPP1 TPR TPRKB TPX2 TRAF2 TRAF4 TRAPPC10 TRAPPC4 TRAPPC6B TRIM16 TRIM23 TRIM24 TRIM25 TRIM28 TRIM33 TRIM34 TRIM37 TRIM4 TRIM5 TRIO TRIP11 TRIP12 TRMT6 TRPC4AP TRPS1 TRRAP TSC2 TSEN54 TSHZ3 TSR3 TTC13 TTC14 TTC17 TTC19 TTC28 TTC3 TTC7A TTK TTLL7 TUBB TUBGCP2 TXLNA TXLNG TXNIP TXNRD1 TYK2 U2AF2 U2SURP UAP1 UAP1L1 UBA1 UBA2 UBA52 UBA6 UBAP2L UBE2B UBE2J2 UBE2O UBE2S UBE4A UBL3 UBL4A UBL7 UBQLN1 UBR4 UBTF UBXN11 UCHL5 UEVLD UGGT2 UGP2 UMAD1 UPF1 UPP1 UQCR10 URB1 URB2 USP10 USP11 USP19 USP22 USP25 USP32 USP34 USP38 USP47 USP48 USP7 USP8 USP9X UTP11 UTP14A UTP15 UTP20 UTP3 UTP4 UTP6 UTRN UXT VANGL2 VAPA VCAN VCL VCP VDAC1 VDAC2 VDAC3 VEZT VIM VIRMA VMP1 VPS11 VPS13B VPS13C VPS18 VPS36 VPS41 VPS51 VPS52 VPS53 VPS54 WAC WASHC4 WASL WDR11 WDR19 WDR27 WDR36 WDR43 WDR45B WDR46 WDR47 WDR5B WDR6 WDR70 WDR75 WDR81 WIPF2 WLS WNK3 WTAP XIAP XPO1 XPO5 XPOT XRCC1 XRCC5 XRCC6 XXYLT1 YAP1 YIF1A YIPF5 YJU2 YKT6 YPEL5 YTHDC1 YTHDF2 YWHAG YY1AP1 ZBED1 ZBTB17 ZBTB38 ZBTB43 ZBTB9 ZC3H13 ZC3H18 ZCCHC17 ZCCHC3 ZDHHC24 ZEB2 ZFAT ZFP14 ZFP69B ZFYVE16 ZMIZ2 ZMYM2 ZMYM3 ZMYND11 ZNF106 ZNF146 ZNF177 ZNF23 ZNF292 ZNF385D ZNF445 ZNF451 ZNF462 ZNF486 ZNF567 ZNF573 ZNF574 ZNF644 ZNF669 ZNF717 ZNF74 ZNF777 ZNF8 ZNFX1 ZNHIT6 ZSWIM4 ZWILCH ZWINT ZXDC
Column: mmc5.xlsx-HRGO02-Unnamed_5
Caption: Supplementary Table 5

Genes (1703): AAAS AAK1 AARS1 AASS ABCA2 ABCB1 ABCB10 ABCB7 ABCC3 ABCC4 ABCD3 ABCE1 ABCF1 ABCF2 ABCF3 ABHD17C ABI1 ABI2 ACACA ACAD10 ACLY ACO1 ACOX3 ACP5 ACSL4 ADAM10 ADAM17 ADAR ADAT1 ADCK1 ADD1 ADD3 ADGRG4 ADNP ADNP2 AFAP1 AFF4 AFG2B AGGF1 AGTPBP1 AHCTF1 AHCYL1 AHNAK AHR AHSA1 AIFM2 AKAP1 AKAP11 AKAP9 AKIRIN1 AKR1A1 AKR1B1 AKTIP ALDOA ALG12 ALG8 ALG9 ALKBH6 ALPK2 AMOTL1 AMOTL2 AMPD2 AMZ2 ANAPC2 ANAPC7 ANK3 ANKH ANKLE2 ANKRD52 ANKZF1 ANLN ANO6 ANPEP ANTXR1 ANXA1 ANXA2 AP2S1 AP3D1 AP4E1 AP5Z1 APAF1 APEX2 APOBEC3B APOL1 APP APPL1 AR ARAF ARCN1 ARFGAP3 ARFIP2 ARHGAP1 ARHGAP10 ARHGAP11A ARHGAP24 ARHGAP29 ARHGAP32 ARHGAP39 ARHGAP45 ARHGAP5 ARHGEF10 ARHGEF18 ARHGEF2 ARID1B ARID2 ARID5B ARIH1 ARL14EP ARL2 ARMC9 ARMCX3 ARMH3 ARPC1A ARPC3 ARRDC3 ARSA ASAP1 ASAP2 ASB3 ASB6 ASCC3 ASH2L ASNS ASPM ASPSCR1 ATAD2 ATF4 ATF7IP ATG101 ATG2A ATG4A ATL2 ATL3 ATM ATN1 ATP13A1 ATP1B3 ATP5ME ATP6V0A1 ATP6V0D1 ATP6V1A ATP6V1C1 ATPAF1 ATR ATRIP ATXN10 ATXN2L AUP1 AURKB AVL9 AXIN1 AXL AZIN1 BAG6 BAIAP2 BAZ1A BAZ1B BAZ2A BBS2 BBS4 BCAP31 BCAR3 BCAS2 BCLAF1 BHLHE40 BICC1 BICD2 BIRC6 BLOC1S4 BLTP1 BLTP3B BLZF1 BMP7 BMPR2 BMS1 BNIP3 BOD1L1 BPTF BRAP BRCA1 BRD7 BRF1 BRIX1 BROX BRWD1 BSCL2 BSDC1 BSG BTBD10 BUB1 BUB1B BUB3 BZW1 BZW2 C10orf88 C17orf75 C1D C5 C5orf22 CACYBP CAD CADPS2 CAMK2N1 CAND1 CANX CAPN5 CAPN7 CAPRIN1 CARS1 CASP4 CAV1 CAV3 CAVIN1 CBL CBLL1 CBX6 CC2D2A CCAR2 CCDC14 CCDC50 CCDC59 CCDC66 CCDC88A CCDC88C CCDC93 CCNB1 CCNDBP1 CCNE1 CCNE2 CCNI CCNL2 CCS CCSER2 CCT2 CCT4 CCT5 CCT7 CD44 CD46 CD59 CD81 CD99 CDAN1 CDC16 CDC25B CDC27 CDC37 CDC40 CDC6 CDCA8 CDK1 CDK5RAP1 CDK5RAP2 CDKN1C CDON CEBPG CEBPZ CENPF CENPI CEP192 CEP20 CEP250 CEP57 CEP57L1 CEP76 CEP85 CEP89 CFL1 CFTR CHCHD6 CHCHD7 CHD1L CHD3 CHD7 CHD9 CHID1 CHST14 CHTF8 CIART CIB1 CIT CITED2 CIZ1 CKAP4 CKAP5 CLASP1 CLEC6A CLIC4 CLNS1A CLP1 CLPTM1 CLPTM1L CLSPN CLSTN1 CLTC CLU CLUH CMIP CMTR1 CNOT1 CNOT2 CNOT4 CNOT9 COA3 COG4 COG5 COG8 COL12A1 COL1A1 COL6A3 COMMD3 COPA COPB1 COPB2 COPE COPG1 COPS3 COPS4 COPS5 COPS7A COQ5 CORO1B COX4I1 COX6B1 COX7C CPNE1 CPOX CPSF1 CPSF3 CPSF6 CRAMP1 CREB3 CREB3L2 CREBBP CRNKL1 CROT CRY2 CRYZ CRYZL1 CS CSNK1D CSNK2A1 CSNK2B CSTF1 CSTF3 CTDP1 CTDSPL2 CTNNA1 CTR9 CUL1 CUL2 CUL4B CUL5 CUL7 CYP1A1 CYP1B1 DAB2 DAPK3 DBF4 DCAF1 DCAF13 DCAF5 DCAF8 DCBLD2 DCD DCTN1 DDB1 DDIAS DDIT4 DDOST DDX24 DDX27 DDX31 DDX39B DDX41 DDX50 DDX51 DDX60 DDX60L DEDD DEGS1 DENND6A DEPDC1 DFFA DHX29 DHX32 DHX36 DHX40 DHX8 DHX9 DIAPH3 DICER1 DIO2 DIP2B DIS3 DKC1 DKK3 DLC1 DLG1 DLG5 DLGAP5 DMXL1 DNAAF5 DNAJB6 DNAJC11 DNAJC7 DNMT1 DNPH1 DNTTIP1 DOCK1 DOK7 DONSON DPH1 DPY19L3 DPYD DPYSL3 DRAP1 DRC4 DRG1 DROSHA DSN1 DST DUSP14 DUSP5 DUSP7 DYNC1H1 DYNC1I2 DYNC1LI2 DYNC2H1 DYRK3 EBPL ECD ECE1 ECHDC1 ECI2 ECPAS ECT2 EDC3 EEA1 EEF1AKMT2 EEF1E1 EEF1G EEF2 EGR1 EHBP1 EHD1 EHD2 EHMT2 EIF2A EIF2AK1 EIF2AK2 EIF2B4 EIF3F EIF3H EIF3I EIF3L EIF4A1 EIF4G1 EIF4G2 EIF4G3 ELAC2 ELF2 ELL2 ELOVL5 ELOVL6 ELP1 ELP4 EMC1 EMC8 ENAH ENC1 ENO1 ENTPD4 EP300 EP400 EPC1 EPHX1 ERBIN ERC1 ERCC5 ERLIN1 ERLIN2 ERMP1 ERP44 ESF1 ESYT2 ETF1 ETFA ETNK1 ETS1 EXOC1 EXOC2 EXOC3 EXOC4 EXOC6B EXOC7 EXOSC6 EXPH5 EXT2 EYA4 FADS3 FAM114A1 FAM120C FAM135A FAM171B FAM234B FAM53C FANCD2 FANCE FANCI FAR1 FASN FASTKD2 FAT1 FAT4 FAU FBL FBXL5 FBXL6 FBXO17 FBXO21 FBXO22 FBXO25 FBXO28 FBXO31 FCSK FDFT1 FEM1A FHL2 FKBP10 FKBP3 FKBP4 FLII FLNA FLNB FLOT1 FLOT2 FMN1 FN1 FN3KRP FNBP1 FNBP1L FOXF1 FOXJ3 FRG1 FRMD6 FRMD8 FRYL FSTL5 FTSJ1 FUT8 FXR1 FXR2 FXYD5 G0S2 G3BP1 GAK GALK2 GALNT2 GALNT7 GANAB GAPDH GAS7 GATA3 GBP6 GCC2 GCN1 GDAP2 GEMIN4 GEMIN5 GGN GGT7 GM2A GMEB1 GMPR2 GNA11 GNB2 GNB5 GNL2 GNL3 GNL3L GOLGA4 GOLGA5 GPAM GPATCH11 GPN1 GPRC5A GPS1 GPS2 GPX1 GSDME GTF2B GTF2F1 GTF3C1 GUCY1B1 GYG2 H1-10 H1-3 H4C1 HACD3 HACE1 HAT1 HAUS7 HBA1 HCFC1 HCFC1R1 HDAC1 HDAC2 HDAC3 HDLBP HEATR3 HECA HELZ HERC2 HERC3 HERPUD1 HEXB HIF1A HIF1AN HIP1 HIPK2 HIVEP1 HK1 HK2 HLA-A HLA-C HLTF HMCES HMG20A HMGB1 HMGN1 HMGN2 HMGN4 HMGXB4 HNF4G HNRNPA2B1 HNRNPH1 HNRNPK HNRNPLL HNRNPM HNRNPU HNRNPUL1 HNRNPUL2 HPRT1 HPS3 HSD17B10 HSF4 HSP90AA1 HSP90AB1 HSP90B1 HSPA4 HSPA8 HSPB1 HSPBP1 HSPE1 HSPH1 HUWE1 HYCC1 HYCC2 IARS2 ICE1 ID2 IDE IDI1 IDS IFI35 IFI44 IFIT1 IFIT3 IFRD1 IFT38 IGBP1 IGF2BP3 IKBKE IKBKG IKZF5 IL32 ILK IMMT IMP3 IMPACT INF2 ING4 INTS11 INTS13 INTS4 INTS7 INTS9 INVS IPO7 IQCH IQGAP1 IQGAP3 IRAK1 IREB2 IRF3 IRF9 ITFG1 ITGA2 ITGA3 ITGA4 ITGAV ITGB1 ITGB4 ITSN2 IVD JAK1 JMJD1C JUN JUNB JUP KANK2 KANSL3 KARS1 KAT7 KBTBD6 KCNG1 KCTD20 KCTD3 KCTD5 KDM1A KDM2A KDM5A KDM5B KDSR KEAP1 KHDC4 KIF13A KIF14 KIF18A KIF1B KIF20B KIF22 KIF7 KIFC1 KLF10 KLHL11 KLHL15 KLHL21 KLHL27 KLHL4 KMT2B KMT2C KMT2D KMT2E KNL1 KPNA4 KTN1 KYNU LAMB1 LAMB3 LAP3 LARP4 LARS1 LBR LDHB LDOC1 LENG1 LETM1 LGALS1 LGALS3 LIG1 LIG3 LIN37 LITAF LLGL2 LLPH LMAN1 LMF2 LMLN LMNA LMNB1 LMNB2 LONP2 LOXL2 LPCAT3 LRCH3 LRCH4 LRP1 LRPPRC LRR1 LRRC1 LRRC41 LRRC42 LRRC7 LRRC8C LRRC8E LSM10 LSM7 LSM8 LTV1 LYPLA2 LZTR1 MACF1 MAD2L2 MADD MAF MAGEA1 MAGEA11 MAGEA12 MAGEB2 MAGED2 MAGEF1 MAGT1 MAP1B MAP2K7 MAP3K14 MAP3K6 MAP4 MAP7D3 MAPK6 MAPRE1 MARK2 MAT2A MATN3 MATR3 MAVS MAZ MCM3 MCM3AP MCM6 MCM7 MCMBP MCRS1 MCTP2 MDC1 MDH2 MDN1 MED1 MED12 MED16 MED18 MED20 METAP1 METTL26 MFAP1 MFN1 MFN2 MFSD8 MGA MGRN1 MGST1 MIA3 MIB1 MICAL2 MID1IP1 MIEN1 MIER2 MKI67 MKLN1 MLH1 MLLT1 MMP2 MMP3 MMS19 MOAP1 MOCOS MORN1 MOV10 MPHOSPH8 MPP7 MRPL37 MRPL43 MRPL47 MRPL48 MSH3 MT-ND2 MTA2 MTCH1 MTCH2 MTHFD2 MTIF2 MTM1 MTMR14 MTMR3 MTMR4 MTMR6 MTNAP1 MTREX MTX1 MYCBP MYG1 MYH15 MYH9 MYL6 MYLIP MYLK MYO10 MYO15A MYO1C NAA15 NAA25 NAA35 NAA40 NACAD NACC1 NAP1L1 NASP NAV2 NBAS NBEAL2 NCAPD2 NCAPD3 NCAPG NCAPG2 NCAPH2 NCBP2 NCDN NDC80 NDRG1 NDUFA11 NDUFA12 NDUFA3 NDUFC2 NDUFS5 NDUFS8 NEDD1 NELFA NELFCD NEMF NENF NFAT5 NFATC2IP NFE2L1 NFE2L2 NFIL3 NFIX NFRKB NFYC NGLY1 NIBAN1 NIPBL NKIRAS1 NLN NMI NNMT NOC3L NOC4L NONO NOP10 NOP16 NOP56 NOP58 NPHP4 NPRL2 NPRL3 NR1D2 NR2C2AP NR2F6 NRBP1 NRF1 NRK NSD1 NSUN7 NUCLEOLIN NUDT12 NUMB NUMBL NUP107 NUP155 NUP205 NUP210 NUP85 NUP88 NUP93 NUP98 OAS3 OAZ1 ODC1 OGA OGFR OGT OLR1 OPA1 OPHN1 ORC1 ORC2 ORMDL2 ORMDL3 OSBPL2 OSGEP OSGIN2 OTOG OTUD7B PA2G4 PACS1 PACS2 PACSIN2 PAIP1 PAK1IP1 PALLD PANK2 PARP1 PARP14 PARP4 PASD1 PATJ PATL1 PAWR PBK PBRM1 PCBD1 PCBP2 PCCB PCDH15 PCDHGC5 PCID2 PCM1 PCMT1 PCNA PCYOX1 PCYOX1L PDAP1 PDCD11 PDCD4 PDCD5 PDE4B PDE5A PDGFD PDIA3 PDIA6 PDK2 PDPK1 PELP1 PES1 PEX3 PEX5 PFAS PFKFB3 PFKFB4 PGK1 PGM3 PGP PHACTR4 PHB1 PHF3 PHKA1 PHKB PHLDB1 PI4KA PIAS1 PIAS3 PIEZO1 PIH1D1 PIK3R4 PITHD1 PJA2 PKD1 PKM PKMYT1 PKN1 PLAA PLCG1 PLEC PLEKHA4 PLEKHB2 PLEKHJ1 PLEKHM1 PLIN3 PLK2 PLK4 PLK5 PLRG1 PLS3 PLXNA1 PLXNB2 PMPCA PMS1 PNISR PNN PNP PNPLA2 POGLUT2 POGZ POLA1 POLD1 POLD2 POLE POLN POLR1C POLR2A POLR2B POLR2C POLR2D POLR2G POMT1 PPAN PPFIBP1 PPIH PPM1E PPM1G PPM1K PPP1R12A PPP1R13L PPP1R21 PPP2R2A PPP2R2D PPP2R5C PPP2R5D PPP4C PPP4R1 PPTC7 PRC1 PRDM4 PRDX1 PRDX4 PRDX6 PRG2 PRKAA1 PRKAG2 PRKDC PRKRA PRMT2IP PRMT5 PROS1 PROSER1 PRPF3 PRPF8 PRRC2A PRRC2B PRRC2C PSD3 PSMA3 PSMA4 PSMA5 PSMB10 PSMB2 PSMB3 PSMB4 PSMB6 PSMC1 PSMC3 PSMC4 PSMC5 PSMD1 PSMD13 PSMD14 PSMD3 PSMD6 PSMD7 PSMD8 PSME2 PSME3 PSME4 PTBP1 PTBP2 PTBP3 PTGR1 PTK2 PTK7 PTOV1 PTPA PTPMT1 PTPN14 PTPN23 PTPRF PTRH2 PUS7L PXN PYGB PYGL PYGM QKI QRICH1 QSOX1 R3HCC1L RAB11A RAB3B RAB3GAP1 RACK1 RAD18 RAD21 RAD50 RADX RALGAPB RALY RAN RANBP2 RANBP9 RANGAP1 RAPGEF2 RARS1 RASA1 RASL11A RASSF1 RASSF8 RBBP7 RBL2 RBM20 RBM25 RBM3 RBM34 RBM4 RBM42 RBM5 RBPJ RCN1 RCOR3 RDH11 RECQL RECQL5 RELCH RFC3 RFC4 RFC5 RFWD3 RHBDD2 RHOBTB1 RHOBTB3 RHOT2 RHOU RHPN2 RIC8A RICTOR RIDA RIF1 RINT1 RIOK1 RIT1 RMC1 RNASEH2C RNF111 RNF114 RNF145 RNF213 RNF216 RNF26 RNPS1 ROCK1 ROCK2 ROS1 RPA1 RPF2 RPL10A RPL11 RPL13 RPL13A RPL17 RPL19 RPL21 RPL23A RPL37 RPL37A RPL38 RPL5 RPL6 RPL7A RPL9 RPLP1 RPN2 RPP30 RPS10 RPS13 RPS14 RPS17 RPS19 RPS19BP1 RPS25 RPS29 RPS3A RPS6KA1 RPS8 RRAGC RRM1 RRM2 RRP12 RRP7A RSL1D1 RTRAF RUFY4 RUSC2 RUVBL2 RWDD3 S100A16 S100PBP SACK1G SAE1 SAFB SAGE1 SAMD11 SAMD4B SAMD8 SAMHD1 SAP130 SAP30L SARAF SATB2 SAV1 SBF1 SBSN SCAF8 SCAND1 SCP2 SCRIB SCYL1 SDCBP SEC14L1 SEC16A SEC23IP SEC24A SEC24D SEC61A1 SEC61B SEL1L SERPINB2 SERPINE2 SERPINF2 SERPINH1 SERTAD1 SET SETBP1 SF3A1 SF3B3 SF3B4 SF3B5 SF3B6 SGCB SGK1 SH2D3C SH3BP4 SH3GLB2 SHC1 SHCBP1 SHKBP1 SHLD1 SHMT1 SHMT2 SHOC2 SHPRH SHQ1 SIAH1 SIAH2 SIK2 SIL1 SIN3A SKA3 SKIC2 SKP2 SLC12A2 SLC1A4 SLC25A3 SLC25A32 SLC2A6 SLC30A7 SLC35B1 SLC35B2 SLC35C1 SLC35E1 SLC35H1 SLC39A6 SLC5A6 SLC67A1 SLC7A2 SLF2 SMAD1 SMAD2 SMARCA1 SMARCA5 SMARCAD1 SMC3 SMC4 SMG1 SMIM10 SMIM12 SMN1 SNAPC4 SND1 SNIP1 SNRNP200 SNRNP40 SNRPC SNRPD3 SNW1 SNX14 SNX18 SNX25 SNX4 SNX6 SNX7 SNX8 SOAT1 SOHLH2 SON SP140L SPAG9 SPATC1L SPCS2 SPG11 SPOP SPRED2 SPTAN1 SPTBN1 SPTBN2 SPTLC2 SPTY2D1 SPZ1 SRA1 SREBF1 SREBF2 SRP54 SRP72 SRPRA SRRM2 SRXN1 SSR1 SSR4 SSX2IP ST8SIA4 STAG2 STAMBPL1 STARD7 STAT1 STAT3 STAT6 STAU1 STIL STK11IP STK17B STOM STON1 STRAP STT3A STXBP3 STYXL1 SUDS3 SUGP2 SUGT1 SUMO3 SUN2 SUPT16H SUPT5H SUPT6H SURF4 SYNE2 SYNPO SYVN1 TAB1 TAF1 TAF9 TAP2 TAPBP TARS1 TASOR TATDN1 TBC1D22A TBCCD1 TBK1 TBL3 TCAF1 TCF12 TCF3 TCF4 TCP1 TCTN1 TCTN3 TDG TECR TENT2 TENT4A TENT4B TENT5B TENT5C TEP1 TFE3 TFIP11 TFPI TGFB2 TGFBI TGS1 THADA THAP2 THAP9 THOC5 THOP1 TIAL1 TIMELESS TIMM10 TIMM17A TIMM50 TJP1 TJP2 TKT TLK2 TLN1 TLR3 TMBIM6 TMED10 TMED4 TMED9 TMEM106A TMEM181 TMEM187 TMEM209 TMEM258 TMEM63B TMPPE TNIP2 TNKS2 TNPO3 TNS2 TNS3 TOM1 TOMM22 TONSL TOP1 TOP2A TOP2B TOP3B TOP6BL TOPBP1 TOR1AIP1 TOR1AIP2 TOX4 TP53 TPI1 TPP2 TPR TPRKB TPX2 TRABD TRAK1 TRAM1 TRAPPC1 TRAPPC11 TRIM11 TRIM26 TRIM27 TRIM33 TRIM37 TRIM4 TRIM5 TRIO TRIP10 TRIP12 TRNAU1AP TRPC4AP TRRAP TSC2 TSG101 TSLIG1 TSN TTC17 TTC27 TTI1 TTI2 TTL TTLL12 TTLL4 TUBE1 TUBGCP2 TUBGCP4 TUT4 TUT7 TXLNA TXNIP TYK2 TYMS U2SURP UACA UAP1 UBA1 UBA52 UBA6 UBA7 UBAP2L UBE2B UBE2C UBE2Q1 UBE2S UBE2T UBE3A UBE3D UBL4A UBP1 UBR4 UBR5 UBTF UBXN1 UCK2 UFD1 UFSP2 UNC119B UNC50 UNC93B1 UNK UQCC6 UQCRB URB1 URGCP USP11 USP14 USP19 USP24 USP32 USP34 USP46 USP48 USP5 USP7 UTP20 UTRN VAMP7 VAPA VARS1 VASP VCAN VCL VCP VDAC1 VIM VIRMA VMP1 VPS11 VPS13A VPS13B VPS13C VPS26A VPS33A VPS35 VPS41 VPS4A VPS4B VPS51 VPS53 VPS8 VRK1 VWA8 WASF2 WASHC4 WDR1 WDR11 WDR18 WDR19 WDR27 WDR3 WDR35 WDR36 WDR43 WDR46 WDR48 WDR5B WDR6 WDR70 WIPF2 WRN WWP2 XAB2 XDH XIAP XPO1 XPO5 XRCC6 XYLT2 YARS1 YBX1 YEATS4 YIF1B YIPF3 YJU2B YTHDF2 ZBED1 ZBED4 ZBED6 ZC3H7A ZFHX4 ZFP36L1 ZFR ZFYVE16 ZMAT3 ZMIZ1 ZMYM4 ZMYND11 ZNF106 ZNF143 ZNF146 ZNF195 ZNF207 ZNF226 ZNF268 ZNF274 ZNF280C ZNF281 ZNF287 ZNF346 ZNF383 ZNF486 ZNF506 ZNF530 ZNF532 ZNF573 ZNF580 ZNF593 ZNF598 ZNF607 ZNF675 ZNF697 ZNF71 ZNHIT6 ZSWIM9 ZW10 ZWILCH ZWINT ZYG11B
Column: mmc5.xlsx-RA-GENE_NAMES
Caption: Supplementary Table 5

Genes (12): AKAP13 ARMC3 CSF1 CTAGE1 EPHA3 HSPA1A ME1 MELTF MET MGAT5 ODF2 TEKT5
Column: mmc9.xlsx-HLA-II_from_TAA_from_Admon-Supplementary_Table_9
Caption: Supplementary Table 9

Genes (16): AKAP13 CSF1 EPHA3 ETV5 HSPA1A MAGEA1 MAGEA12 MDM2 ME1 MET ODF2 PAPOLG PAX3 SOX11 SOX2 TTK
Column: mmc8.xlsx-HLA-I_from_TAAs_from_Admon-Supplementary_Table_8
Caption: Supplementary Table 8

Genes (12): AKAP13 CSF1 ETV5 MAGEA1 MAGEA12 MDM2 ME1 MET ODF2 PAX3 SOX11 TTK
Column: mmc8.xlsx-HLA-I_from_TAAs_from_Admon-Unnamed_8
Caption: Supplementary Table 8

Paper: PMC8724627 (part 5 of 5)
